Paper: PMC5392316
Source: Rummagene, which extracts columns of genes from supplementary tables. Genes are given as human symbols even where the study used another organism, and not in the table's order.

Column: oncotarget-08-18166.nxml--Hotspot_mutation
Caption: A total of **1**  Sequencing results and description of healthy subjects included in the exhaled breath condensate (EBC) analysisALKERBB2ERBB4KRASBRAFFGFR1NRASDDR2EGFRFGFR3STK11PTENSMAD4PIK3CACTNNB1MET…AKT1FBXW7FGFR2MAP2K1
Genes (15): EGFR, PTEN, FGFR3, ERBB2, CTNNB1, KRAS, PIK3CA, MET, NOTCH1, BRAF, DDR2, NRAS, FBXW7, TP53, SMAD4

Column: oncotarget-08-18166.nxml--Unnamed_9
Genes (20): KRAS, ALK, FGFR1, FGFR3, MAP2K1, SMAD4, FGFR2, MET, PTEN, ERBB4, STK11, DDR2, FBXW7, AKT1, CTNNB1, ERBB2, BRAF, PIK3CA, EGFR, NRAS
